Source: Rummagene, which extracts columns of genes from supplementary tables. Genes are given as human symbols even where the study used another organism, and not in the table's order.

Genes (8): ANKLE1, ARHGEF38, ESR1, FGFR2, GAREM1, INHBB, TERT, TOX3
Column: v1.xml-Table_1-Nearby_gene

Genes (8): ABHD8, ARHGEF38, FGFR2, IGFBP5, SLC25A21, TERT, TOX3, TTC39C
Column: v1.xml-Table_2-Nearby_gene

Genes (12): ABHD8, ANKLE1, ARHGEF38, ESR1, FGFR2, GAREM1, IGFBP5, INHBB, SLC25A21, TERT, TOX3, TTC39C
Column: v1.xml-Table_3-Nearby_gene

Paper: PMC11284829
